Paper: PMC10881470
Gene lists read by software from the paper's tables and supplementary files (Rummagene). Names were converted to human gene symbols, whatever the organism studied; row order is not kept.

Column: 41467_2024_45723_MOESM1_ESM.pdf-14-Genes
Genes (6): CXCL10, CXCL11, CXCL9, GBP1, GBP2, GBP4

Column: 41467_2024_45723_MOESM1_ESM.pdf-15-IDO1
Genes (21): BATF3, CCL7, CCL8, CCR4, CD28, CD3D, COL4A5, CSF2RB, CTLA4, CXCL13, CXCR6, ENTPD1, FOXP3, ICAM5, LILRB2, NKG7, RSAD2, TNFRSF9, TWIST1, WDR76, WNT2

Column: 41467_2024_45723_MOESM4_ESM.xlsx-Fig_2E-Unnamed_0
Genes (643): A2M, ACVR1C, ADAM12, ADM, ADORA2A, AKT1, ALDOA, ALDOC, ANGPT1, ANGPT2, ANGPTL4, ANLN, APC, APH1B, API5, APLNR, APOE, APOL6, AQP9, AREG, ARG2, ARID1A, ARNT2, ATF3, ATM, AXIN1, AXL, B2M, BAD, BAMBI, BATF3, BAX, BBC3, BBS1, BCAT1, BCL2, BCL2L1, BCL6B, BID, BIRC3, BIRC5, BLM, BMP2, BNIP3, BNIP3L, BRCA1, BRCA2, BRD3, BRD4, BRIP1, C1QA, C1QB, C2, C5AR1, CASP1, CASP3, CASP8, CASP9, CBLC, CCL13, CCL18, CCL2, CCL20, CCL21, CCL22, CCL4, CCL5, CCL7, CCL8, CCNA1, CCNB1, CCND1, CCND2, CCND3, CCNE1, CCR4, CCR5, CD14, CD163, CD19, CD2, CD209, CD247, CD27, CD274, CD276, CD28, CD300A, CD36, CD3D, CD3E, CD3G, CD4, CD40, CD44, CD47, CD48, CD5, CD58, CD6, CD68, CD69, CD7, CD70, CD74, CD79A, CD80, CD84, CD86, CD8A, CD8B, CD96, CDC20, CDH1, CDH11, CDH2, CDH5, CDK2, CDK6, CDKN1A, CDKN1C, CDKN2A, CDKN2B, CEBPB, CEP55, CGAS, CHUK, CLEC14A, CLEC5A, CLEC7A, CMKLR1, COL11A1, COL11A2, COL17A1, COL4A5, COL5A1, COL6A3, COMP, COXFA4L2, CPA3, CRABP2, CSF1, CSF1R, CSF2, CSF2RB, CSF3R, CTLA4, CTNNB1, CTSS, CTSW, CX3CL1, CXCL1, CXCL10, CXCL11, CXCL12, CXCL13, CXCL14, CXCL16, CXCL2, CXCL3, CXCL5, CXCL6, CXCL8, CXCL9, CXCR2, CXCR4, CXCR6, CYBB, DAB2, DDB2, DEPTOR, DIPK2B, DKK1, DLL1, DLL4, DNMT1, DPP4, DTX3L, DTX4, DUSP1, DUSP2, DUSP5, E2F3, EDN1, EGFR, EGR1, EIF2AK2, EIF2B4, EIF4EBP1, ELOB, ENO1, ENTPD1, EPCAM, EPM2AIP1, ERBB2, ERO1A, EZH2, F2RL1, FADD, FAM124B, FANCA, FAP, FAS, FBP1, FCAR, FCGR2A, FCGR2B, FCGRT, FCN1, FGF13, FGF18, FGFR1, FLNB, FLT1, FOSL1, FOXP3, FPR1, FPR3, FSTL3, FUT4, FYN, FZD8, GAS1, GBP1, GBP2, GBP4, GHR, GIMAP4, GIMAP6, GLS, GLUD1, GLUL, GMIP, GNLY, GOT1, GOT2, GPC4, GPR160, GPSM3, H2AX, HAVCR2, HCK, HDAC11, HDAC3, HDAC4, HDAC5, HDC, HELLS, HERC6, HES1, HEY1, HIF1A, HK1, HK2, HLA-A, HLA-B, HLA-C, HLA-DMA, HLA-DMB, HLA-DOA, HLA-DOB, HLA-DPA1, HLA-DPB1, HLA-DQA1, HLA-DQB1, HLA-DRA, HLA-DRB1, HLA-DRB5, HLA-E, HLA-F, HMGA1, HMGB1, HRAS, HSD11B1, ICAM1, ICAM2, ICAM3, ICAM5, ICOS, ICOSLG, ID4, IDO1, IER3, IFI16, IFI27, IFI35, IFI6, IFIH1, IFIT1, IFIT2, IFIT3, IFITM1, IFITM2, IFNAR1, IFNGR1, IFNGR2, IFT70A, IGF2R, IKBKB, IKBKG, IL10RA, IL11, IL11RA, IL12RB2, IL15, IL16, IL18, IL18R1, IL1A, IL1B, IL1R2, IL1RN, IL22RA1, IL24, IL2RA, IL2RB, IL2RG, IL32, IL33, IL34, IL6, IL6R, IL7R, INHBA, IRF1, IRF2, IRF3, IRF4, IRF5, IRF7, IRF8, IRF9, ISG15, ITGA1, ITGA2, ITGA4, ITGA6, ITGAE, ITGAL, ITGAM, ITGAV, ITGAX, ITGB2, ITGB3, ITGB8, ITPK1, JAG1, JAG2, JAK1, JAK2, JAK3, KAT2B, KIF2C, KIR2DL3, KIT, KLRD1, KLRK1, KRAS, LAG3, LAIR1, LAMA1, LAMB3, LAMC2, LCK, LDHA, LDHB, LGALS9, LIF, LILRA1, LILRA3, LILRA5, LILRB2, LILRB4, LOXL2, LRRC32, LTB, LTBP1, LY9, LY96, LYZ, MAGEA1, MAML2, MAP3K12, MAP3K5, MAP3K7, MAP3K8, MARCO, MELK, MET, MFGE8, MFNG, MGMT, MICA, MICB, MKI67, MLANA, MLH1, MMP1, MMP7, MMP9, MMRN2, MRC1, MRE11, MS4A1, MS4A4A, MSH2, MSH6, MTOR, MX1, MXI1, MYC, MYD88, NBN, NCAM1, NCR1, NECTIN1, NECTIN2, NEIL1, NF1, NFAM1, NFATC2, NFIL3, NFKB1, NFKB2, NFKBIA, NFKBIE, NGFR, NID2, NKG7, NLRC5, NLRP3, NOD2, NOTCH1, NOTCH2, NRAS, NT5E, OAS1, OAS2, OAS3, OASL, OLFML2B, OLR1, P4HA1, P4HA2, PALMD, PARP12, PARP4, PARP9, PC, PCK2, PDCD1LG2, PDGFA, PDGFB, PDGFRB, PDK1, PDZK1IP1, PECAM1, PFKFB3, PFKM, PGPEP1, PIAS4, PIK3CA, PIK3CD, PIK3CG, PIK3R1, PIK3R2, PIK3R5, PKM, PLA2G2A, PLOD2, PMS2, POLD1, PPARG, PPARGC1B, PRKAA2, PRKACB, PRKCA, PRR5, PSMB10, PSMB5, PSMB8, PSMB9, PTCD2, PTEN, PTGER4, PTGS2, PTPN11, PTPRC, PVR, PVRIG, RAD50, RAD51, RAD51C, RASAL1, RASGRF1, RB1, RBL2, RELA, RELB, RICTOR, RIPK1, RIPK2, RIPK3, RNLS, ROBO4, ROCK1, ROR2, RPL23, RPL7A, RPS6KB1, RPTOR, RRM2, RSAD2, RUNX3, S100A12, S100A8, S100A9, SAMD9, SAMSN1, SBNO2, SELE, SELL, SERPINA1, SERPINB5, SERPINH1, SFRP1, SFRP4, SFXN1, SGK1, SH2D1A, SHC2, SIGLEC1, SIGLEC5, SIRPA, SIRPB2, SLAMF7, SLC11A1, SLC16A1, SLC1A5, SLC2A1, SLC7A5, SMAD5, SMAP1, SNAI1, SNCA, SOCS1, SOX10, SOX11, SOX2, SPP1, SPRY4, SREBF1, SRP54, STAT1, STAT2, STAT3, STAT4, STC1, STING1, SYK, TAF3, TAP1, TAP2, TAPBP, TAPBPL, TBXAS1, TCF3, TDO2, TGFB1, TGFB2, TGFB3, TGFBR1, TGFBR2, THBD, THBS1, THY1, TICAM1, TIE1, TIGIT, TLR1, TLR2, TLR3, TLR4, TLR5, TLR8, TLR9, TMEM140, TNF, TNFAIP3, TNFAIP6, TNFRSF10B, TNFRSF10D, TNFRSF11A, TNFRSF11B, TNFRSF14, TNFRSF1A, TNFRSF1B, TNFRSF25, TNFRSF9, TNFSF10, TNFSF12, TNFSF13, TNFSF13B, TNFSF4, TNFSF8, TNKS, TP53, TPI1, TPM1, TRAF1, TRAT1, TREM1, TREM2, TRIM21, TSLP, TWF1, TWIST1, TYMP, TYMS, UBA7, UBE2C, UBE2T, ULBP2, VCAM1, VCAN, VEGFA, VEGFB, VEGFC, VHL, VSIR, VTCN1, WDR76, WNT10A, WNT2, WNT2B, WNT4, WNT5A, WNT5B, WNT7B, ZAP70, ZC3H12A, ZEB1, ZEB2

Column: 41467_2024_45723_MOESM4_ESM.xlsx-Supp_Fig_7C-Unnamed_4
Genes (55): ACVR1C, APC, BAMBI, BID, BIRC3, BRCA2, BTLA, C5, CASP9, CCL13, CD28, CD4, CD5, CD58, CDH11, CGAS, COL11A1, COXFA4L2, CSF2RB, CTLA4, DNMT1, FLT1, GPC4, HDAC11, HDAC4, HEY1, HMGB1, ICOSLG, IL1RN, IL2RB, IL6, IRF3, IRF5, ITGAV, ITGB3, LRRC32, LTB, NFKBIA, OLFML2B, P2RY13, PIAS4, RELB, SFRP4, SNAI1, SPIB, STC1, TCL1A, TGFB1, TGFB2, TIE1, TNFSF18, TRAF1, VSIR, WDR76, WNT11

Column: 41467_2024_45723_MOESM4_ESM.xlsx-Supp_Fig_7D-IRF5
Genes (11): BIRC3, CASP9, CD28, CD4, CD5, CTLA4, IL2RB, ITGAV, LTB, NFKBIA, RELB

Column: 41467_2024_45723_MOESM4_ESM.xlsx-Supp_Fig_8B-Unnamed_0
Genes (681): A2M, ACVR1C, ADAM12, ADM, ADORA2A, AKT1, ALDOA, ALDOC, ANGPT1, ANGPT2, ANGPTL4, ANLN, APC, APH1B, API5, APLNR, APOE, APOL6, AQP9, AREG, ARG1, ARG2, ARID1A, ARNT2, ATF3, ATM, AXIN1, AXL, B2M, BAD, BAMBI, BATF3, BAX, BBC3, BBS1, BCAT1, BCL2, BCL2L1, BCL6B, BID, BIRC3, BIRC5, BLM, BMP2, BNIP3, BNIP3L, BRCA1, BRCA2, BRD3, BRD4, BRIP1, C1QA, C1QB, C2, C5, C5AR1, CASP1, CASP3, CASP8, CASP9, CBLC, CCL13, CCL18, CCL19, CCL2, CCL20, CCL21, CCL22, CCL4, CCL5, CCL7, CCL8, CCNA1, CCNB1, CCND1, CCND2, CCND3, CCNE1, CCNO, CCR2, CCR4, CCR5, CD14, CD163, CD19, CD2, CD209, CD27, CD274, CD276, CD28, CD300A, CD36, CD3D, CD3E, CD3G, CD4, CD40, CD44, CD47, CD48, CD5, CD58, CD6, CD68, CD69, CD7, CD70, CD74, CD79A, CD79B, CD80, CD84, CD86, CD8A, CD8B, CD96, CDC20, CDH1, CDH11, CDH2, CDH5, CDK2, CDK6, CDKN1A, CDKN1C, CDKN2A, CDKN2B, CEACAM3, CEBPB, CENPF, CEP55, CES3, CGAS, CHUK, CLEC14A, CLEC4E, CLEC5A, CLEC7A, CMKLR1, COL11A1, COL11A2, COL17A1, COL4A5, COL5A1, COL6A3, COMP, COXFA4L2, CPA3, CRABP2, CSF1, CSF1R, CSF2, CSF2RB, CSF3R, CTLA4, CTNNB1, CTSS, CTSW, CX3CL1, CX3CR1, CXCL1, CXCL10, CXCL11, CXCL12, CXCL13, CXCL14, CXCL16, CXCL2, CXCL3, CXCL5, CXCL6, CXCL8, CXCL9, CXCR2, CXCR4, CXCR6, CYBB, DAB2, DDB2, DEPTOR, DIPK2B, DKK1, DLL1, DLL4, DNMT1, DPP4, DTX3L, DTX4, DUSP1, DUSP2, DUSP5, E2F3, EDN1, EGF, EGFR, EGR1, EIF2AK2, EIF2B4, EIF4EBP1, EIF5AL1, ELOB, ENO1, ENTPD1, EPCAM, EPM2AIP1, ERBB2, ERO1A, ESR1, EXO1, EZH2, F2RL1, FADD, FAM124B, FANCA, FAP, FAS, FBP1, FCAR, FCGR2A, FCGR2B, FCGRT, FCN1, FCRL2, FGF13, FGF18, FGFR1, FLNB, FLT1, FOSL1, FOXP3, FPR1, FPR3, FSTL3, FUT4, FYN, FZD8, FZD9, GAS1, GBP1, GBP2, GBP4, GHR, GIMAP4, GIMAP6, GLI1, GLS, GLUD1, GLUL, GMIP, GNG4, GNLY, GOT1, GOT2, GPC4, GPR160, GPSM3, GZMM, H2AX, HAVCR2, HCK, HDAC11, HDAC3, HDAC4, HDAC5, HDC, HELLS, HERC6, HES1, HEY1, HIF1A, HK1, HK2, HLA-A, HLA-B, HLA-C, HLA-DMA, HLA-DMB, HLA-DOA, HLA-DPA1, HLA-DPB1, HLA-DQA1, HLA-DQB1, HLA-DRA, HLA-DRB1, HLA-E, HLA-F, HMGA1, HMGB1, HRAS, HSD11B1, ICAM1, ICAM2, ICAM3, ICAM5, ICOS, ICOSLG, ID4, IDO1, IER3, IFI16, IFI27, IFI35, IFI6, IFIH1, IFIT1, IFIT2, IFIT3, IFITM1, IFITM2, IFNA1, IFNAR1, IFNGR1, IFNGR2, IFT70A, IGF2R, IKBKB, IKBKG, IL10RA, IL11, IL11RA, IL12RB2, IL15, IL16, IL17A, IL18, IL18R1, IL1A, IL1B, IL1R2, IL1RN, IL22RA1, IL24, IL2RA, IL2RB, IL2RG, IL32, IL33, IL34, IL6, IL6R, IL7R, INHBA, IRF1, IRF2, IRF3, IRF4, IRF5, IRF7, IRF8, IRF9, ISG15, ITGA1, ITGA2, ITGA4, ITGA6, ITGAE, ITGAL, ITGAM, ITGAV, ITGAX, ITGB2, ITGB3, ITGB8, ITPK1, JAG1, JAG2, JAK1, JAK2, JAK3, KAT2B, KDR, KIF2C, KIR2DL3, KIT, KLRD1, KLRK1, KRAS, LAG3, LAIR1, LAMA1, LAMB3, LAMC2, LCK, LDHA, LDHB, LGALS9, LIF, LILRA1, LILRA3, LILRA5, LILRB2, LILRB4, LOXL2, LRRC32, LTB, LTBP1, LY9, LY96, LYZ, MAGEA1, MAML2, MAP3K12, MAP3K5, MAP3K7, MAP3K8, MAPK10, MARCO, MELK, MET, MFGE8, MFNG, MGMT, MICA, MICB, MKI67, MLANA, MLH1, MMP1, MMP7, MMP9, MMRN2, MRC1, MRE11, MS4A1, MS4A4A, MS4A6A, MSH2, MSH6, MTOR, MX1, MXI1, MYC, MYCT1, MYD88, NBN, NCAM1, NCR1, NECTIN1, NECTIN2, NEIL1, NF1, NFAM1, NFATC2, NFIL3, NFKB1, NFKB2, NFKBIA, NFKBIE, NGFR, NID2, NKG7, NLRC5, NLRP3, NOD2, NOTCH1, NOTCH2, NRAS, NT5E, OAS1, OAS2, OAS3, OASL, OLFML2B, OLR1, P2RY13, P4HA1, P4HA2, PALMD, PARP12, PARP4, PARP9, PC, PCK2, PDCD1, PDCD1LG2, PDGFA, PDGFB, PDGFRB, PDK1, PDZK1IP1, PECAM1, PFKFB3, PFKM, PGPEP1, PIAS4, PIK3CA, PIK3CD, PIK3CG, PIK3R1, PIK3R2, PIK3R5, PKM, PLA1A, PLA2G2A, PLOD2, PMS2, POLD1, PPARG, PPARGC1B, PRF1, PRKAA2, PRKACB, PRKCA, PROM1, PRR5, PSMB10, PSMB5, PSMB8, PSMB9, PTCD2, PTEN, PTGER4, PTGS2, PTPN11, PTPRC, PVR, PVRIG, RAD50, RAD51, RAD51C, RASAL1, RASGRF1, RB1, RBL2, RELA, RELB, RICTOR, RIPK1, RIPK2, RIPK3, RNLS, ROBO4, ROCK1, ROR2, RPL23, RPL7A, RPS6KB1, RPTOR, RRM2, RSAD2, RUNX3, S100A12, S100A8, S100A9, SAMD9, SAMSN1, SBNO2, SELE, SELL, SERPINA1, SERPINB5, SERPINH1, SFRP1, SFRP4, SFXN1, SGK1, SH2D1A, SHC2, SIGLEC1, SIGLEC5, SIRPA, SIRPB2, SLAMF7, SLC11A1, SLC16A1, SLC1A5, SLC2A1, SLC7A5, SMAD5, SMAP1, SNAI1, SNCA, SOCS1, SOX10, SOX11, SOX2, SPP1, SPRY4, SREBF1, SRP54, STAT1, STAT2, STAT3, STAT4, STC1, STING1, SYK, TAF3, TAP1, TAP2, TAPBP, TAPBPL, TBX21, TBXAS1, TCF3, TDO2, TGFB1, TGFB2, TGFB3, TGFBR1, TGFBR2, THBD, THBS1, THY1, TICAM1, TIE1, TIGIT, TLR1, TLR2, TLR3, TLR4, TLR5, TLR7, TLR8, TLR9, TMEM140, TNF, TNFAIP3, TNFAIP6, TNFRSF10B, TNFRSF10C, TNFRSF10D, TNFRSF11A, TNFRSF11B, TNFRSF14, TNFRSF18, TNFRSF1A, TNFRSF1B, TNFRSF25, TNFRSF4, TNFRSF8, TNFRSF9, TNFSF10, TNFSF12, TNFSF13, TNFSF13B, TNFSF18, TNFSF4, TNFSF8, TNFSF9, TNKS, TP53, TPI1, TPM1, TRAF1, TRAT1, TREM1, TREM2, TRIM21, TSLP, TWF1, TWIST1, TYMP, TYMS, UBA7, UBE2C, UBE2T, ULBP2, VCAM1, VCAN, VEGFA, VEGFB, VEGFC, VHL, VSIR, VTCN1, WDR76, WNT10A, WNT11, WNT2, WNT2B, WNT3A, WNT4, WNT5A, WNT5B, WNT7B, ZAP70, ZC3H12A, ZEB1, ZEB2

Column: 41467_2024_45723_MOESM4_ESM.xlsx-Supp_Fig_8D-TLR1
Genes (30): CCL18, CCL2, CCL22, CCL7, CCL8, CD80, CSF1R, CXCL16, CXCL3, CYBB, HLA-DMA, HLA-DPB1, HLA-DRA, ICOS, IDO1, IL10RA, IL15, IL1B, IL2RA, IRF1, IRF2, IRF8, ITGAX, MARCO, PTPRC, STAT1, SYK, TAPBPL, TLR2, TLR8

Column: 41467_2024_45723_MOESM4_ESM.xlsx-Supp_Fig_7B-Unnamed_0
Genes (685): A2M, ACVR1C, ADAM12, ADM, ADORA2A, AKT1, ALDOA, ALDOC, ANGPT1, ANGPT2, ANGPTL4, ANLN, APC, APH1B, API5, APLNR, APOE, APOL6, AQP9, AREG, ARG2, ARID1A, ARNT2, ATF3, ATM, AXIN1, AXL, B2M, BAD, BAMBI, BATF3, BAX, BBC3, BBS1, BCAT1, BCL2, BCL2L1, BCL6B, BID, BIRC3, BIRC5, BLM, BMP2, BNIP3, BNIP3L, BRCA1, BRCA2, BRD3, BRD4, BRIP1, BTLA, C1QA, C1QB, C2, C5, C5AR1, CASP1, CASP3, CASP8, CASP9, CBLC, CCL13, CCL14, CCL18, CCL19, CCL2, CCL20, CCL21, CCL22, CCL4, CCL5, CCL8, CCNA1, CCNB1, CCND1, CCND2, CCND3, CCNE1, CCNO, CCR2, CCR4, CCR5, CD14, CD163, CD19, CD1C, CD2, CD209, CD244, CD247, CD27, CD274, CD276, CD28, CD300A, CD36, CD38, CD3D, CD3E, CD3G, CD4, CD40, CD40LG, CD44, CD47, CD48, CD5, CD58, CD6, CD68, CD69, CD7, CD70, CD74, CD79A, CD79B, CD80, CD84, CD86, CD8A, CD8B, CD96, CDC20, CDH1, CDH11, CDH2, CDH5, CDK2, CDK6, CDKN1A, CDKN1C, CDKN2A, CDKN2B, CEACAM3, CEBPB, CENPF, CEP55, CGAS, CHUK, CLEC14A, CLEC5A, CLEC7A, CMKLR1, COL11A1, COL17A1, COL4A5, COL5A1, COL6A3, COMP, COXFA4L2, CPA3, CRABP2, CSF1, CSF1R, CSF2, CSF2RB, CSF3R, CTLA4, CTNNB1, CTSS, CTSW, CX3CL1, CX3CR1, CXCL1, CXCL10, CXCL11, CXCL12, CXCL13, CXCL14, CXCL16, CXCL2, CXCL3, CXCL5, CXCL6, CXCL8, CXCL9, CXCR2, CXCR3, CXCR4, CXCR6, CYBB, DAB2, DDB2, DEPTOR, DIPK2B, DKK1, DLL1, DLL4, DNMT1, DPP4, DTX3L, DTX4, DUSP1, DUSP2, DUSP5, E2F3, EDN1, EGFR, EGR1, EIF2AK2, EIF2B4, EIF4EBP1, ELOB, ENO1, ENTPD1, EOMES, EPCAM, EPM2AIP1, ERBB2, ERO1A, ESR1, EXO1, EZH2, F2RL1, FADD, FAM124B, FANCA, FAP, FAS, FASLG, FBP1, FCAR, FCGR1A, FCGR2A, FCGR2B, FCGRT, FCN1, FCRL2, FGFR1, FLNB, FLT1, FOSL1, FOXP3, FPR1, FPR3, FSTL3, FUT4, FYN, FZD8, GAS1, GBP1, GBP2, GBP4, GHR, GIMAP4, GIMAP6, GLI1, GLS, GLUD1, GLUL, GMIP, GNLY, GOT1, GOT2, GPC4, GPR160, GPSM3, GZMA, GZMB, GZMH, GZMK, GZMM, H2AX, HAVCR2, HCK, HDAC11, HDAC3, HDAC4, HDAC5, HDC, HELLS, HERC6, HES1, HEY1, HIF1A, HK1, HK2, HLA-A, HLA-B, HLA-C, HLA-DMA, HLA-DMB, HLA-DOA, HLA-DOB, HLA-DPA1, HLA-DPB1, HLA-DQA1, HLA-DQA2, HLA-DQB1, HLA-DRA, HLA-DRB1, HLA-E, HLA-F, HMGA1, HMGB1, HRAS, HSD11B1, ICAM1, ICAM2, ICAM3, ICAM5, ICOS, ICOSLG, ID4, IDO1, IER3, IFI16, IFI27, IFI35, IFI6, IFIH1, IFIT1, IFIT2, IFIT3, IFITM1, IFITM2, IFNAR1, IFNGR1, IFNGR2, IFT70A, IGF2R, IKBKB, IKBKG, IL10, IL10RA, IL11, IL11RA, IL12RB2, IL15, IL16, IL18, IL18R1, IL1A, IL1B, IL1R2, IL1RN, IL21R, IL22RA1, IL24, IL2RA, IL2RB, IL2RG, IL32, IL33, IL34, IL6, IL6R, IL7R, INHBA, IRF1, IRF2, IRF3, IRF4, IRF5, IRF7, IRF8, IRF9, ISG15, ITGA1, ITGA2, ITGA4, ITGA6, ITGAE, ITGAL, ITGAM, ITGAV, ITGAX, ITGB2, ITGB3, ITGB8, ITPK1, JAG1, JAG2, JAK1, JAK2, JAK3, KAT2B, KDR, KIF2C, KIT, KLRB1, KLRD1, KLRK1, KRAS, LAG3, LAIR1, LAMA1, LAMB3, LAMC2, LCK, LDHA, LDHB, LGALS9, LIF, LILRA1, LILRA3, LILRA5, LILRB2, LILRB4, LOXL2, LRRC32, LTB, LTBP1, LY9, LY96, LYZ, MAML2, MAP3K12, MAP3K5, MAP3K7, MAP3K8, MARCO, MELK, MET, MFGE8, MFNG, MGMT, MICA, MICB, MKI67, MLH1, MMP1, MMP7, MMP9, MMRN2, MRC1, MRE11, MS4A1, MS4A2, MS4A4A, MS4A6A, MSH2, MSH6, MTOR, MX1, MXI1, MYC, MYCT1, MYD88, NBN, NCAM1, NCR1, NECTIN1, NECTIN2, NEIL1, NF1, NFAM1, NFATC2, NFIL3, NFKB1, NFKB2, NFKBIA, NFKBIE, NGFR, NID2, NKG7, NLRC5, NLRP3, NOD2, NOTCH1, NOTCH2, NRAS, NT5E, OAS1, OAS2, OAS3, OASL, OLFML2B, OLR1, P2RY13, P4HA1, P4HA2, PALMD, PARP12, PARP4, PARP9, PC, PCK2, PDCD1, PDCD1LG2, PDGFA, PDGFB, PDGFRB, PDK1, PDZK1IP1, PECAM1, PFKFB3, PFKM, PGPEP1, PIAS4, PIK3CA, PIK3CD, PIK3CG, PIK3R1, PIK3R2, PIK3R5, PKM, PLA1A, PLA2G2A, PLOD2, PMS2, POLD1, PPARG, PPARGC1B, PRF1, PRKACB, PRKCA, PRLR, PRR5, PSMB10, PSMB5, PSMB8, PSMB9, PTCD2, PTEN, PTGER4, PTGS2, PTPN11, PTPRC, PVR, PVRIG, RAD50, RAD51, RAD51C, RASAL1, RASGRF1, RB1, RBL2, RELA, RELB, RELN, RICTOR, RIPK1, RIPK2, RIPK3, RNLS, ROBO4, ROCK1, ROR2, RPL23, RPL7A, RPS6KB1, RPTOR, RRM2, RSAD2, RUNX3, S100A12, S100A8, S100A9, SAMD9, SAMSN1, SBNO2, SELE, SELL, SELP, SERPINA1, SERPINB5, SERPINH1, SFRP1, SFRP4, SFXN1, SGK1, SH2D1A, SHC2, SIGLEC1, SIGLEC5, SIRPA, SIRPB2, SLAMF7, SLC11A1, SLC16A1, SLC1A5, SLC2A1, SLC7A5, SMAD5, SMAP1, SNAI1, SNCA, SOCS1, SOX11, SOX2, SPIB, SPP1, SPRY4, SREBF1, SRP54, STAT1, STAT2, STAT3, STAT4, STC1, STING1, SYK, TAF3, TAP1, TAP2, TAPBP, TAPBPL, TBX21, TBXAS1, TCF3, TCL1A, TDO2, TGFB1, TGFB2, TGFB3, TGFBR1, TGFBR2, THBD, THBS1, THY1, TICAM1, TIE1, TIGIT, TLR1, TLR2, TLR3, TLR4, TLR5, TLR7, TLR8, TLR9, TMEM140, TNF, TNFAIP3, TNFAIP6, TNFRSF10B, TNFRSF10C, TNFRSF10D, TNFRSF11A, TNFRSF11B, TNFRSF14, TNFRSF17, TNFRSF18, TNFRSF1A, TNFRSF1B, TNFRSF25, TNFRSF8, TNFRSF9, TNFSF10, TNFSF12, TNFSF13, TNFSF13B, TNFSF18, TNFSF4, TNFSF8, TNKS, TP53, TPI1, TPM1, TRAF1, TRAT1, TREM1, TREM2, TRIM21, TSLP, TWF1, TWIST1, TYMP, TYMS, UBA7, UBE2C, UBE2T, ULBP2, VCAM1, VCAN, VEGFA, VEGFB, VEGFC, VHL, VSIR, VTCN1, WDR76, WNT10A, WNT11, WNT2, WNT2B, WNT4, WNT5A, WNT5B, WNT7B, ZAP70, ZC3H12A, ZEB1, ZEB2
